Paper: PMC7471047
Gene lists read by software from the paper's tables and supplementary files (Rummagene). Names were converted to human gene symbols, whatever the organism studied; row order is not kept.

Column: TCA-11-2723-s001.xlsx-ccf_main_clone_histogram_trunk-Hugo_Symbol
Caption: in driver genes, TP53, MUC6 and CACNA1A, are presented in Fig 2 and Table **S1**  Appendix S1 Supporting information  Click here for additional data file
Genes (101): ABCA13, ABCC5, ADAM12, ANKHD1, ARHGEF18, ASTN1, CACNA1A, CACNA1I, CASP2, CCDC47, CDC42BPB, CELSR1, COL6A2, COL9A3, CRACR2A, DCAF8, DLG5, DNAH2, DNAH5, DNAJB14, DNMT1, DSCAM, DTHD1, EEF1A2, EFCAB3, ERFE, FAT3, FBXO41, FER1L5, GAB4, GLMP, GORAB, GRK3, GSPT1, HCFC1R1, HHIPL1, HMCN2, INSC, KIF20A, LINGO1, LRIG3, LSS, LTB4R2, MADD, MIF4GD, MMP2, MPND, MRTFA, MUC17, MUC2, MUC6, MYBBP1A, MYLK, NCOR2, NEB, OTULINL, PLAUR, POLR2B, PRKCSH, PRRT4, RBFOX1, REEP4, RGS3, RNF186, ROCK2, RPL3, SEC14L1, SLA, SLC13A2, SLC49A3, SLITRK6, STAG1, STARD13, SV2A, TAF8, TCEANC2, TDP1, TERB2, TEX10, TFEC, TLN1, TMEM165, TMEM176A, TMEM63B, TNIK, TP53, TRADD, TRIM47, TRIM63, TRPM6, TULP1, UGP2, UNK, YEATS2, ZNF160, ZNF213, ZNF319, ZNF326, ZNF333, ZNF385D, ZSWIM5
